Paper: PMC11561119
Source: Rummagene, which extracts columns of genes from supplementary tables. Genes are given as human symbols even where the study used another organism, and not in the table's order.

Column: 41467_2024_Article_53452.nxml-Table_1-Gene
Genes (12): ACTN4 ARVCF CCDC34 FGD5 HSPG2 HTRA1 NUAK1 PDLIM1 PLEKHJ1 SCAI TNS1 ULK4

Column: 41467_2024_53452_MOESM3_ESM.xlsx-Supplementary_Data_1-Unnamed_12; 41467_2024_53452_MOESM3_ESM.xlsx-Supplementary_Data_3-Unnamed_8
Genes (34): ACTN4 ADAM10 ADAMTS4 APH1B APOC1 APOE BCAM BCL3 BIN1 CASS4 CBLC CEACAM20 CKM CLASRP CLPTM1 CLU CNN2 CR1 EPHA1 HSPG2 MS4A4E MS4A6A NBEAL1 NECTIN2 PICALM PILRA PLEC PTK2B RELB SLC24A4 SORL1 SPI1 TOMM40 ULK4

Column: 41467_2024_53452_MOESM3_ESM.xlsx-Supplementary_Data_2-Unnamed_12
Genes (917): ABCB8 ABCG8 ABHD10 ABHD17C ABO ACHE ACVR1C ADAM15 ADAMTS7 ADAMTS8 ADAMTS9 ADCY3 ADCY9 ADGRV1 ADH1B ADORA1 ADRB1 ADRB2 AEBP2 AGAP3 AGBL2 AGBL4 AGPAT4 AGT AHDC1 AHRR AIG1 AK5 AKAP13 AKAP6 AKR1B1 AKR1B10 AMOTL2 ANK3 ANKRD23 ANKS3 ANO1 AOC1 AOPEP APOB APOC1 APOE APOH APOLD1 ARFGAP2 ARHGAP10 ARHGAP24 ARHGAP25 ARHGAP26 ARHGAP27 ARHGAP29 ARHGAP42 ARHGEF17 ARHGEF25 ARHGEF3 ARL14EP ARL15 ARMH3 ARMS2 ARPC2 ARVCF ASAH1 ASB15 ASCC2 ASTN2 ASXL3 ATF1 ATG10 ATG7 ATG9B ATP10A ATP12A ATP1B1 ATP2B1 ATXN1 ATXN2 ATXN7 B4GALNT2 BAG3 BANK1 BANP BAZ1B BCAM BCAR3 BCAS3 BCKDHB BCL2 BEND7 BEST3 BICC1 BMAL1 BMP6 BMPR1B BNIP1 BRAP BTBD3 BTN1A1 BTN2A1 BTN3A3 BTRC BZW2 C11orf24 C12orf75 C19orf47 C1GALT1 C1orf21 C20orf203 CABCOCO1 CACNA1C CACNA1D CACNB2 CADM2 CALB2 CALN1 CAMK2D CAMTA1 CAND2 CARMIL1 CASQ2 CASZ1 CAV1 CBFA2T3 CCDC141 CCDC170 CCDC197 CCDC33 CCDC34 CCDC68 CCM2 CCNE1 CCT2 CD5 CDC123 CDC16 CDC25A CDC25C CDC42BPA CDC42EP3 CDH13 CDK10 CDK14 CDK17 CDK6 CDKAL1 CDKL1 CDKN1A CDKN2C CELSR2 CENPO CEP120 CEP164 CEP170 CEP68 CEP85L CFAP70 CFDP1 CFL2 CHD6 CHDH CHLSN CHRNB1 CIB4 CLCN6 CLN8 CLPB CMIP CNNM2 COBLL1 COL21A1 COL4A1 COL4A2 COL7A1 COPS4 COX5A CPEB4 CPS1 CRB1 CREB1 CREB5 CREBBP CRK CSK CTNND1 CTRC CTSW CUX2 CWC27 CYP11A1 CYP27A1 CYP46A1 CYTH1 DACH1 DAG1 DAZAP1 DBF4B DCDC1 DCLK2 DCTN2 DDI2 DDX5 DEFB136 DENND2A DENND2B DGKB DGKH DNAAF10 DNAH17 DNAH2 DNAH3 DNAJC27 DNAJC5 DNM3 DOCK8 DOT1L DPEP1 DPF3 DPYSL2 DUSP16 EBF1 EBF2 ECSIT EDEM2 EDNRA EHBP1L1 EIF2AK4 ELMOD3 EML1 EMSY ENPEP EPB41 EPB41L2 EPC1 EPHA3 EPPK1 ERAP1 ERBB4 ERG ERI1 ESR1 ESRRG EVA1C EXOC6B FAM13A FAM13B FAM174B FAM186A FAM193A FAM91A1 FARP2 FBN1 FBN2 FBRSL1 FBXO32 FBXW2 FBXW4 FER FERMT2 FES FGD5 FGF5 FGF9 FHL5 FIGN FIP1L1 FMNL3 FN1 FNDC1 FOSL2 FOXC1 FOXK1 FOXO3 FOXO6 FOXQ1 FRK FRMD4B FRS2 FRYL FTMT FURIN FUT2 GAB2 GATA4 GBF1 GBX1 GDF10 GDF2 GEM GIMAP4 GIMAP7 GIPC2 GLIS2 GLIS3 GLYAT GLYR1 GMCL1 GMDS GNAS GNB1 GNB4 GORAB GPATCH2 GPBP1 GPR20 GRIFIN GRIN2B GSDMB GSDME GSTO1 GSTO2 GUCY1A1 GUCY1B1 GXYLT1 GYPC H1-4 H1-5 H1-6 H2AC1 H2BC5 H4C3 HAUS8 HAX1 HBS1L HCN4 HDAC7 HDAC9 HEATR5B HECTD4 HFE HGFAC HHIPL1 HIBADH HIC1 HIF1AN HIGD1C HIPK2 HIVEP2 HIVEP3 HM13 HMGA2 HMGN4 HNRNPA1L3 HOMEZ HOXC4 HPS6 HRCT1 HRH1 HSF2BP HSPA4 HSPG2 HTR4 HTRA1 ICA1L ID1 IDH2 IGF1 IGF1R IGF2 IGF2BP1 IGF2BP2 IKZF2 IL6 IL6R INPP5A INPP5B INSR INTS4 IPO11 IPO9 IRAG1 IRF1 IRF5 IRF6 IRX1 ITGA9 ITGB5 ITPR3 JAZF1 JCAD JMJD1C JPH2 KALRN KANK1 KANK2 KANK3 KAT2B KCNB1 KCND3 KCNH2 KCNJ5 KCNK17 KCNK3 KCNK5 KCNN2 KCNN3 KDF1 KDM4B KDM5A KDM6B KIAA0040 KIF26A KIF2A KIF3C KIF6 KLF14 KLF2 KLF7 KLHL3 KRT8 L2HGDH LAMC1 LATS2 LCN12 LCORL LCTL LDLR LEF1 LFNG LHFPL2 LHX3 LIPA LMNA LMO1 LOXL1 LOXL4 LPA LRBA LRCH1 LRIG1 LRMDA LRP1 LRP5 LRPPRC LRRC10 LRRC69 LSP1 LTBP2 LTBP4 MAD1L1 MADD MAP3K20 MAP4 MAPK4 MAPKAP1 MAPT MARK3 MARK4 MAST4 MAT2A MBNL2 MC1R MCF2L MDM4 MECOM MECR MEF2A MEIS1 MERTK MFHAS1 MGA MIA3 MICAL3 MIX23 MKLN1 MKX MLF1 MLXIP MME MMP14 MORF4L1 MPHOSPH9 MPI MRAS MRC2 MRPL23 MRPL4 MRTFA MSRA MTA3 MTCH2 MTHFR MTHFSD MUC12 MXD4 MXI1 MXRA8 MYEOV MYH11 MYH6 MYO18B MYO9B MYOCD NAA16 NAA38 NACA NADK NAV2 NBEAL1 NCALD NCAM1 NCOA1 NCOA7 NCOR2 NCR3LG1 NDUFAF6 NEDD4L NEIL2 NEK10 NEK6 NELFCD NEO1 NEURL1 NFATC2 NFATC4 NFKBIA NFU1 NHERF2 NHLRC2 NIBAN2 NKD1 NKX2-5 NME9 NMT1 NMU NOA1 NOB1 NOC3L NOS3 NOX4 NPNT NPPA NPPB NPR3 NR3C1 NRCAM NRIP1 NSF NT5C2 NTMT2 NTN4 NUAK1 NUCKS1 NUP210L NUP93 OASL ODAD2 ODAD3 OLA1 OPN1SW OPRL1 OR4A16 OR4C46 OR51E1 OR8U3 OSBPL7 OSER1 OSGIN2 P4HA2 PACRG PALLD PALM2AKAP2 PAPPA2 PAX2 PAX6 PAX8 PBX4 PCCB PCDH17 PCDH18 PCID2 PCSK9 PDE10A PDE11A PDE1A PDE3A PDE3B PDE5A PDE8A PDGFC PDILT PDLIM1 PDP2 PEPD PFKFB2 PGP PGPEP1 PHACTR1 PHACTR4 PHF13 PHIP PHLDB2 PHOSPHO1 PHTF2 PIEZO2 PIGL PIK3R3 PITPNM3 PITX2 PKD1L3 PKD2L1 PKHD1 PKN2 PKP2 PKP4 PLCB1 PLCB3 PLCD3 PLCE1 PLEKHA6 PLEKHA7 PLEKHG1 PLEKHH1 PLEKHH2 PLEKHJ1 PLK2 PLPP3 PLXNB2 PMVK POC1B POC5 POLR1A POM121C POP4 POU2F1 PPARD PPCDC PPFIA4 PPM1E PPP1CC PPP1R1C PPP2R2D PPP2R3A PPP3CA PPP4R3B PRAG1 PRDM16 PRDM6 PRDM8 PRELID3B PREX1 PREX2 PRKAG2 PRKCE PRKCZ PRKD3 PRRX1 PSMD11 PTEN PTK2 PTP4A3 PTPN11 PTPRD PXMP4 QPCT QTGAL RAB11FIP5 RAF1 RALGAPA1 RAPGEF5 RBM20 RBM24 RBM47 RBPMS RC3H2 REEP2 REEP3 RERE RERG REXO1 RFT1 RGL3 RGS17 RGS6 RGS7BP RHBDL3 RHCG RHOA RNASEH2B RNF130 RNF168 RP1L1 RPEL1 RPH3A RPL27A RPL3L RPS2 RRBP1 RRP1B RSPO3 RSRC1 RTF1 RXFP2 RYK SAMD8 SBF2 SCAI SCD SCGN SCMH1 SCN10A SCN5A SDCCAG8 SECISBP2L SEMA3C SEMA4A SENP2 SEPTIN9 SERPINA1 SETBP1 SFI1 SFXN2 SGIP1 SGSM2 SH2B3 SH3PXD2A SH3TC2 SHROOM3 SIK1 SIK2 SIK3 SIPA1 SKAP1 SLC12A9 SLC14A2 SLC15A2 SLC17A2 SLC22A2 SLC24A3 SLC25A37 SLC25A44 SLC27A6 SLC2A4 SLC35F1 SLC39A12 SLC39A8 SLC45A4 SLC5A1 SLC7A1 SLC7A2 SLC8A1 SLF2 SLIT3 SLK SLMAP SLX4IP SMAD3 SMCR8 SMG6 SMOC1 SMOX SNRNP70 SNTB2 SNX31 SORBS1 SORCS3 SORL1 SOX13 SOX6 SP140L SPAAR SPATS2L SPECC1 SPOCK1 SPON1 SPRY2 SPRY4 SPSB1 SRRM1 SSPN ST7L STARD6 STAU1 STIM2 STK25 STN1 STRC STRN3 SUFU SUGCT SULT6B1 SVEP1 SWAP70 SYMPK SYNPO2 SYNPO2L SYT1 SZT2 TAFA3 TANC2 TAPBP TBC1D12 TBCK TBR1 TBX5 TCEA2 TCF21 TCF4 TCF7L1 TCF7L2 TCIRG1 TCTN1 TDRD5 TENT5A TERT TES TEX14 TFAP2D TFCP2L1 TGFB2 THADA THRB THSD4 TLN1 TLN2 TMEM108 TMEM160 TMEM161B TMEM176A TMEM229B TNKS TNNT3 TNRC6A TNS1 TNS2 TNS3 TP53 TPD52L2 TRAK1 TRAPPC9 TRHR TRIM29 TRIP12 TRPC4 TSC2 TSHZ1 TSNARE1 TSPAN14 TTBK1 TTC28 TTN TUB TUBA1C TWIST1 UBAP1 UBASH3B UBE2D3 UBE2E3 UBE2R2 UBE2Z UBE3B UBN1 UCKL1 UHRF1 ULK4 UNC13D UNC45A UPF3A UQCC4 USP34 USP36 USP50 UST VCAN VCL VEGFA VGLL2 VGLL4 VPS54 WAC WASF3 WDR1 WDR7 WHRN WNT1 WNT2B WNT3 WNT3A WNT9A WNT9B WT1 XPO7 XPR1 XXYLT1 YEATS2 YES1 YOD1 YWHAE ZBTB17 ZBTB38 ZBTB41 ZBTB46 ZBTB7B ZC3HC1 ZDHHC18 ZDHHC5 ZEB2 ZFAT ZFHX3 ZFHX4 ZFP36L1 ZKSCAN1 ZMAT2 ZNF100 ZNF101 ZNF184 ZNF208 ZNF318 ZNF365 ZNF385B ZNF423 ZNF598 ZNF618 ZNF652 ZNF777 ZNF827 ZNF831 ZNRF3 ZWILCH

Column: 41467_2024_53452_MOESM3_ESM.xlsx-Supplementary_Data_4-Unnamed_3
Genes (14): APOC1 ARHGAP42 CCDC141 COL4A1 CREB5 ERBB4 FBXO32 HBS1L HSPG2 HTRA1 JCAD PLEC SPI1 XPO7

Column: 41467_2024_53452_MOESM3_ESM.xlsx-Supplementary_Data_5-Unnamed_5
Genes (36): ARHGAP1 ARMS2 BIN3 C1QA C1QB C1QC CDC42 CELF1 CSNK1G3 CSTPP1 DEK DGAT1 ERBB4 FKBP7 FNBP4 GOSR2 HBS1L HTRA1 JCAD KDM1B KPNB1 NDUFS3 NUP160 PDLIM2 PJVK PLEC PLEKHA1 PRKRA PTPRJ RNF144B SLC39A13 SLC39A14 SVIL TBX21 TPMT ZHX2

Column: 41467_2024_53452_MOESM3_ESM.xlsx-Supplementary_Data_6-Unnamed_4
Genes (1696): A2M AASS ABCA1 ABCA6 ABCA9 ABCC1 ABCC5 ABCD4 ABHD12 ABHD2 ABHD3 ABL1 ABL2 ABLIM3 ACAT1 ACBD6 ACSL1 ACSL4 ACSS1 ACTA1 ACTB ACTC1 ACTN1 ACTN2 ACVR1 ACYP2 ADAM10 ADAM17 ADAM19 ADAM28 ADAM9 ADAMTS2 ADAMTSL4 ADAP2 ADD3 ADGRD1 ADGRE5 ADGRG6 ADGRL3 ADH1B ADH5 ADI1 ADIRF ADK ADSS2 AFF1 AFF3 AFG2A AGAP1 AGAP3 AGAP9 AGFG1 AGO2 AGPAT4 AGTPBP1 AHNAK AHR AIG1 AK1 AKAP13 AKAP6 AKAP7 AKAP9 AKNA AKR1A1 AKR1B1 AKR1C1 AKT3 ALCAM ALDH1A2 ALDH7A1 ALDOA ALKBH7 ALOX5 ALS2CL ANAPC11 ANAPC7 ANGPT1 ANK2 ANKAR ANKFY1 ANKH ANKRD12 ANKRD2 ANKRD28 ANKRD44 ANKRD9 ANKS1A ANTXR1 ANTXR2 ANXA1 ANXA2 ANXA4 AOAH AP1B1 AP2A2 APAF1 APBA1 APBB1IP APBB2 APBB3 APEX1 APOBEC2 APOD APOO APP APPL2 APRT ARAP2 ARAP3 ARFGEF1 ARGLU1 ARHGAP12 ARHGAP15 ARHGAP18 ARHGAP21 ARHGAP24 ARHGAP26 ARHGAP4 ARHGAP5 ARHGEF10L ARHGEF12 ARHGEF3 ARHGEF37 ARID1B ARID3A ARID5B ARIH1 ARL15 ARL6IP5 ARLN ARMC2 ARMCX4 ARRB2 ARRDC2 ARRDC3 ARSB ARSG ASAP1 ASAP2 ASTN2 ATAD2B ATF7IP2 ATG16L2 ATG7 ATP10A ATP11A ATP13A3 ATP1B3 ATP2B1 ATP2B4 ATRN ATRX ATXN1 AURKAIP1 AUTS2 AXL B2M B3GNT2 B4GALT5 BACE2 BACH1 BACH2 BAIAP2 BAIAP2L1 BAZ1A BAZ2B BCAR3 BCAS3 BCAT1 BCL11A BCL2 BCL2L1 BCL6 BHLHE40 BLVRB BMPR1A BNC2 BNIP3 BRAF BRAT1 BRI3 BSG BTF3 BTG1 C12orf57 C1QA C1QB C1QBP C1QC C1R C1RL C2CD5 C7 C9orf72 CA8 CAB39 CABLES1 CALM1 CALU CAMK1D CAMK2D CAMKK2 CAPN2 CAPZB CASP8 CASQ2 CAV1 CAV2 CBLB CCDC14 CCDC141 CCDC146 CCDC149 CCDC186 CCDC50 CCDC69 CCDC88A CCDC91 CCL2 CCND1 CCND3 CCNL1 CCSER1 CD109 CD163 CD163L1 CD164 CD44 CD53 CD55 CD58 CD59 CD63 CD74 CD9 CD99 CDC14B CDC42EP3 CDCA7L CDH23 CDK14 CDK17 CDKN1A CELF2 CENPP CEP126 CEP170 CEP70 CERK CERS4 CFAP97 CFD CFL1 CFL2 CFLAR CHCHD10 CHCHD2 CHD1 CHD3 CHD7 CHD9 CHIC1 CHKA CHMP2A CHN2 CHST11 CHST15 CHSY1 CHSY3 CIITA CISD1 CKB CKM CKMT2 CLEC7A CLIC2 CLIC4 CLIP4 CLMN CLTA CLTB CLTC CMIP CMKLR1 CMTM6 CMYA5 CNBP CNIH3 CNIH4 CNN3 CNRIP1 CNTLN CNTRL COBLL1 COL1A2 COL6A2 COLEC12 COLGALT1 COMMD10 CORO1C COX4I1 COX5A COX5B COX6A1 COX6A2 COX6B1 COX6C COX7A1 COX7A2 COX7B COX7C COXFA4 COXFA4L2 CPD CPEB4 CPED1 CPM CPNE8 CPPED1 CPVL CR1 CRACR2B CREB5 CREG1 CREM CRIP1 CRIP2 CRISPLD2 CRLF3 CRYAB CRYL1 CSDC2 CSGALNACT1 CSGALNACT2 CSNK1A1 CSNK2B CSRP3 CST3 CTDSPL CTNNB1 CTSA CTSB CTSC CTSH CTSL CTSS CTSZ CTTNBP2 CTTNBP2NL CUEDC1 CUTA CUX1 CXCL12 CXCL2 CYC1 CYCS CYFIP2 CYRIA CYRIB CYSLTR2 CYSTM1 CYTH1 D2HGDH DAAM1 DAAM2 DAB2 DAPK1 DBI DCAF12 DCBLD2 DCN DCXR DDIT4 DDT DDX17 DDX3X DDX5 DENND3 DENND4A DENND4C DENND5A DENND5B DEPTOR DERA DES DGKA DGKD DHRS3 DIAPH1 DICER1 DIP2A DIP2B DIP2C DISC1 DKK3 DMXL1 DMXL2 DNAAF9 DNAJB6 DNM1 DNMBP DNMT3A DOCK1 DOCK10 DOCK11 DOCK4 DOCK5 DOCK6 DOCK7 DOCK8 DPF3 DPH6 DPT DPY19L3 DPYD DPYSL2 DPYSL3 DSC2 DSCAML1 DSE DSP DSTN DTD1 DTNA DTNB DUS3L DUSP1 DUSP16 DYNC1H1 DYNC2H1 DYRK1A E2F3 ECHDC3 ECHS1 EDA EDF1 EEF2 EEF2K EEIG2 EEPD1 EGFL7 EGR1 EHD4 EID1 EIF1 EIF1B EIF2AK4 EIF2B5 EIF3D EIF3K EIF4G3 EIF5A ELF1 ELF2 ELK3 ELL ELL2 ELMO1 EMB EMC4 EMILIN2 EMP1 EMP3 ENO3 ENOSF1 ENOX2 ENTPD1 EPAS1 EPB41L1 EPB41L2 EPB41L3 EPB41L5 EPHX1 EPN2 EPS15 ERICH1 ERV3-1 ESR1 ESYT2 ETNK1 ETS2 ETV1 ETV5 ETV6 EVI5 EXOC6B EYA2 EZR F13A1 FABP3 FABP4 FABP5 FAM107B FAM110B FAM117B FAM13A FAM174B FAM20A FAM219B FARP1 FAS FAU FBXL15 FBXL5 FBXW7 FCGR2B FCGRT FCHSD2 FER FGD2 FGD4 FGD5 FGD6 FGF13 FGFR1 FHIT FHL1 FHL2 FILIP1L FIS1 FKBP5 FLNA FLNB FLNC FLRT2 FMN1 FMNL1 FMO2 FN1 FN3K FNBP1L FNDC3A FNDC3B FNIP1 FOS FOSL2 FOXN2 FOXN3 FOXO1 FOXO3 FOXP1 FRK FRMD4A FRMD4B FRY FRYL FTH1 FUCA2 FUNDC2 FUT8 FXYD1 FYN GAB2 GABARAPL2 GABBR1 GADD45B GADD45GIP1 GALK2 GALM GAPDH GARNL3 GAS6 GAS7 GATAD2B GBP2 GCA GFOD1 GGACT GHITM GIMAP4 GIMAP7 GIPC1 GIPC2 GK GLIPR2 GLIS3 GLUD1 GNA12 GNA13 GNA14 GNAQ GNG11 GNG12 GNG2 GNG5 GOLGA4 GOLIM4 GOT1 GOT2 GPAT3 GPATCH2 GPCPD1 GPRC5B GPRIN3 GPX1 GPX3 GPX4 GRAMD1A GRB10 GRINA GSAP GSDMD GSN GSTA4 GSTK1 GTF2IRD1 GULP1 GYPC H1-0 H3-3B H4C3 HBA2 HCLS1 HEATR5B HEBP1 HECTD2 HERC1 HERC2 HEXA HGSNAT HIF1A HINT1 HINT2 HIPK2 HIPK3 HIVEP1 HIVEP2 HK1 HLA-A HLA-B HLA-C HLA-DPA1 HLA-DPB1 HLA-DRA HLA-DRB1 HLA-E HLA-F HNMT HNRNPH1 HPR HPS1 HRC HRH1 HS1BP3 HSD17B12 HSP90AB1 HSPA8 HSPB1 HSPB3 HSPB6 HSPB7 HSPB8 HYCC1 ICA1 IDH1 IDH2 IDS IER2 IER3 IFFO1 IFI16 IFI27 IFITM2 IFITM3 IFNAR2 IFNGR1 IFNGR2 IGF1 IGF1R IGF2BP2 IGFBP4 IGFBP5 IGFBP6 IGFBP7 IKZF1 IKZF2 IL13RA1 IL15 IL15RA IL16 IL17RA IL18R1 IL1R1 IL1RAP IL6ST IMMP2L IMP3 INPP4B INPP5F INTS10 INTU IQCJ-SCHIP1 IQCK IQGAP2 IRAK3 ISCU ITGA5 ITGA9 ITGB5 ITM2B ITPK1 ITPKB ITPKC ITPR1 ITPR2 ITSN1 JARID2 JAZF1 JKAMP JMJD1C JUNB JUND KANK2 KATNAL2 KBTBD12 KCNAB1 KCNAB2 KCNMA1 KDM6B KHDRBS2 KIAA1958 KIF13A KIF13B KIF16B KIF1B KITLG KLF4 KLF6 KLHL13 KLHL2 KLHL5 KLRD1 KMT2C KMT2E KREMEN1 KSR1 KYNU LAD1 LAMTOR5 LAP3 LARP4 LATS2 LBH LCP1 LDB3 LDHB LDLRAD3 LDLRAD4 LENG8 LGALS1 LGALS3BP LGMN LGR4 LHFPL2 LILRB2 LIMCH1 LIMD1 LIMS1 LIN7A LITAF LMNA LMOD2 LMOD3 LOXL1 LPAR1 LPAR6 LPCAT1 LPCAT2 LPGAT1 LPL LPXN LRP5 LRRFIP1 LRRK2 LSAMP LSP1 LTA4H LTBP2 LTBR LUC7L3 LYN LYPLAL1 LYST LYVE1 LZTS2 M6PR MAF MAGI1 MAGI3 MALT1 MAMDC2 MAML3 MAMLD1 MAN1A1 MAN1C1 MAP1LC3A MAP2K1 MAP2K3 MAP3K2 MAP3K5 MAP3K8 MAP4K4 MAPK1 MAPK14 MAST2 MB MB21D2 MBD2 MBNL1 MBOAT2 MBP MCC MCL1 MCOLN1 MCTP1 MDFIC MDH1 MDH2 MDM2 ME1 MED13L MEF2A MEGF9 MERTK METTL21A MFGE8 MFHAS1 MFSD1 MFSD6 MGAT4A MGAT5 MGLL MGMT MGP MGST2 MICAL1 MICAL2 MICU3 MIDN MINK1 MIS18BP1 MKKS MKLN1 MKNK1 MLF2 MLLT3 MMADHC MMP16 MOB3B MPC1 MPC2 MPHOSPH6 MPP1 MPP7 MPPED2 MRAS MRC1 MRPL3 MRPL34 MRPL41 MRPL57 MRPS21 MRPS25 MRPS7 MS4A4A MS4A4E MS4A6A MSI2 MSN MSR1 MT-ATP6 MT-ATP8 MT-CO1 MT-CO2 MT-CO3 MT-CYB MT-ND1 MT-ND2 MT-ND3 MT-ND4 MT-ND4L MT-ND5 MT1E MT2A MTMR3 MTSS1 MVB12B MXD1 MYADM MYBPC3 MYCBP2 MYH6 MYH7 MYH9 MYL12A MYL2 MYL3 MYL6 MYL7 MYL9 MYO1F MYO5A MYOM2 MYOZ2 MYPN N4BP2L2 NAA38 NAAA NAALADL2 NABP1 NAIP NAMPT NAP1L1 NAPRT NAV1 NAV2 NBEA NBPF1 NBPF14 NBPF15 NBPF19 NCF4 NCK2 NCKAP5 NCOA1 NCOA2 NCOA4 NCOA7 NDE1 NDRG1 NDRG4 NDUFA1 NDUFA12 NDUFA13 NDUFA2 NDUFA3 NDUFA6 NDUFA8 NDUFAB1 NDUFAF3 NDUFB10 NDUFB11 NDUFB2 NDUFB3 NDUFB4 NDUFB5 NDUFB6 NDUFB7 NDUFB8 NDUFB9 NDUFS3 NDUFS5 NDUFS6 NDUFS7 NDUFS8 NDUFV1 NDUFV2 NEDD9 NEIL1 NEK6 NEO1 NEURL2 NEXN NFAT5 NFATC1 NFATC2 NFIA NFIC NFKBIZ NFX1 NHERF2 NHLRC3 NHSL2 NIN NINL NIPBL NISCH NKTR NKX2-5 NLK NLN NLRP1 NMRK1 NMRK2 NNMT NOAZFP NOL3 NOL7 NOTCH2 NPAS3 NPC2 NPDC1 NPIPB5 NPL NR3C1 NR3C2 NR4A1 NRAP NRG1 NRP1 NRP2 NSMCE2 NT5C NT5DC1 NUBPL NUDT16 NUDT8 NUMB NUPR1 OGT OOEP OPHN1 ORMDL1 OSBPL10 OSBPL11 OSBPL1A OSBPL6 OST4 OTUD7A OXR1 P2RY14 P3H2 PALS1 PAN3 PAPSS1 PAPSS2 PARD3B PARG PARK7 PARL PARP8 PBX3 PCBP1 PCGF5 PCM1 PCSK5 PDE3B PDE4A PDE4D PDE4DIP PDE7A PDE7B PDE8A PDGFC PDHA1 PDLIM1 PDLIM3 PDLIM7 PDXK PEAK1 PEBP1 PELI1 PELI2 PEPD PER1 PER2 PER3 PFKFB3 PFKM PFKP PFN1 PGAM1 PGAM2 PHACTR1 PHACTR2 PHC2 PHF20 PHF21A PHLPP1 PIAS2 PICALM PICK1 PID1 PIEZO1 PIGX PIK3CB PIK3R5 PIKFYVE PIP4K2A PIR PITPNC1 PKP2 PLA2G2A PLA2G4C PLCB1 PLCL2 PLD1 PLEC PLEK PLEKHA1 PLEKHA2 PLEKHG2 PLEKHG5 PLEKHM2 PLN PLPP3 PLSCR1 PLTP PLXDC1 PLXDC2 PLXNA2 PLXND1 PMEPA1 PMP22 PMS1 PNISR PNPLA2 PNPLA7 POLR2L PON2 POR PPARD PPARG PPARGC1B PPDPF PPFIBP2 PPIA PPIB PPM1B PPM1H PPP1CB PPP1R12A PPP1R14A PPP1R3E PPP2R5C PPP6R3 PRDX1 PRDX5 PRDX6 PRELP PRKAG2 PRKCA PRKCB PRKCE PRKCH PRKX PROS1 PRR16 PRR4 PSD3 PSEN1 PSMA1 PSMA7 PSMB3 PSMB5 PSMB6 PSMD8 PSME4 PTDSS2 PTEN PTGDS PTGFRN PTGIR PTGR1 PTK2B PTMA PTPN1 PTPN13 PTPN18 PTPN2 PTPN21 PTPRC PTPRE PTPRG PTPRM PUM3 PYGL QKI QSOX1 QTMAN RAB11FIP1 RAB1A RAB20 RAB27A RAB28 RAB31 RABGAP1L RAD23A RAI14 RALA RALGAPA2 RAMP1 RAMP2 RANBP9 RAP1B RAP1GAP2 RAPGEF1 RAPGEF2 RASA3 RASGEF1B RASGRP2 RASSF3 RASSF4 RBFOX2 RBM39 RBM47 RBMS1 RBPJ RBSN RCAN1 RCN3 RCOR1 RCSD1 RELB RELL1 RERE REV3L RFTN1 RFX2 RFX3 RGCC RGL1 RGL3 RGS5 RHBDF2 RHOBTB1 RHOBTB3 RIC3 RILPL1 RIMKLB RIN2 RNASE1 RNASEK RND3 RNF135 RNF149 RNF150 RNF24 RNH1 ROR1 RORA RPGR RPH3AL RPL10A RPL11 RPL13 RPL15 RPL19 RPL23A RPL27 RPL3 RPL30 RPL32 RPL35 RPL35A RPL36AL RPL3L RPL5 RPL8 RPLP0 RPLP1 RPS13 RPS14 RPS15 RPS16 RPS19 RPS23 RPS24 RPS25 RPS3 RPS4X RPS5 RPS6KA2 RPS6KA3 RPS8 RPS9 RRAS2 RTN1 RTN4 RUNX1 RUNX2 RYBP S100A1 S100A10 S100A11 S100A13 S100A4 S100A6 SAMD4A SAMD8 SAMHD1 SAMSN1 SAP18 SARAF SASH1 SBDS SCAMP2 SCAPER SCARB1 SCFD2 SCLT1 SCML1 SCN9A SDC2 SDK1 SEC11A SEC14L1 SEMA3C SEMA4D SEMA6A SERF2 SERINC5 SERPINB1 SERPINB6 SERPINF1 SERPING1 SESN1 SESTD1 SFMBT2 SGK1 SGMS1 SGMS2 SGPP1 SGSM1 SH2D3C SH3BGRL3 SH3BP4 SH3BP5 SH3GL1 SH3KBP1 SH3PXD2A SH3PXD2B SH3RF1 SH3RF2 SH3RF3 SHC2 SHE SHMT1 SHTN1 SIGLEC1 SIK2 SIK3 SIN3B SIPA1L1 SIRAL2 SIRT1 SKAP2 SKIL SKP1 SLA SLC11A1 SLC11A2 SLC12A6 SLC12A7 SLC16A10 SLC18B1 SLC1A1 SLC1A3 SLC20A1 SLC22A15 SLC22A23 SLC25A24 SLC25A29 SLC25A3 SLC25A37 SLC25A4 SLC25A45 SLC25A5 SLC2A13 SLC2A3 SLC2A9 SLC35E3 SLC35F1 SLC36A1 SLC36A4 SLC38A2 SLC38A6 SLC38A7 SLC40A1 SLC43A2 SLC44A1 SLC45A4 SLC4A3 SLC6A6 SLC7A8 SLC8A1 SLC9A9 SLCO2B1 SLCO3A1 SLCO4A1 SMAD3 SMAP2 SMARCC1 SMCHD1 SMIM3 SMPX SMS SMYD1 SNCA SNCAIP SND1 SNED1 SNTA1 SNTB1 SNU13 SNX2 SNX24 SNX25 SNX29 SNX3 SNX6 SNX8 SNX9 SOCS2 SOD1 SON SORBS3 SORT1 SOX5 SP100 SPAG9 SPARC SPARCL1 SPATA7 SPATS2L SPECC1 SPIN1 SPIRE1 SPOPL SPRED1 SPRED2 SPTAN1 SPTBN1 SPTLC2 SPTLC3 SRGAP2 SRGAP2B SRGAP2C SRGAP3 SRGN SRP14 SRSF11 SSBP2 SSH1 SSH2 ST3GAL2 ST3GAL4 ST6GAL1 ST6GALNAC3 ST8SIA4 STAB1 STAG1 STAG2 STARD13 STARD8 STAT3 STAT4 STEAP1B STK10 STK17B STK38 STK39 STOM STON2 STOX2 STPG2 STRN3 STT3B STXBP6 SUCLG2 SULF2 SULT1A1 SUN2 SVIL SYAP1 SYNE3 SYNJ2 SYTL3 TACC1 TAMALIN TANGO2 TAOK3 TATDN3 TBC1D1 TBC1D12 TBC1D14 TBC1D16 TBC1D4 TBC1D8 TBL1X TBXAS1 TCAP TCF12 TCF4 TCIRG1 TDRD10 TEC TECR TECRL TES TET2 TFRC TGFBI TGFBR1 TGFBR3 TGM2 THBD THBS1 THEMIS2 THRA THRB THUMPD2 TIAM1 TIMM13 TIMM21 TIMM50 TIMM8B TIMP1 TIMP3 TLE2 TLE4 TLR4 TMBIM4 TMCC1 TMCC3 TMEM117 TMEM135 TMEM167A TMEM176B TMEM39A TMEM71 TMEM87A TMEM87B TMEM94 TMOD1 TMOD2 TMSB10 TMSB4X TMTC2 TNFAIP2 TNFRSF14 TNFRSF1A TNFRSF21 TNFSF10 TNFSF13B TNNC1 TNNI3 TNNT2 TNRC6B TNS1 TNS2 TNS3 TOMM7 TP53BP2 TP53I3 TPCN1 TPI1 TPK1 TPM1 TPM2 TPM4 TPRG1 TPST1 TPST2 TPT1 TRAF5 TRAK1 TRDN TRERF1 TRIM14 TRIM54 TRIM63 TRMT1 TRMT112 TRPS1 TSC22D3 TSHZ3 TSPAN32 TSPAN4 TSPAN5 TSPAN9 TSPO TTC23 TTC28 TTC39C TTC7A TTC7B TTN TTYH3 TUBA1A TUBA1B TUBB4B TUBB6 TUFM TXNIP TXNRD1 TXNRD3 TYMP UACA UBB UBC UBE2R2 UCK2 ULK3 UNC13B UNC45B UPP1 UQCC2 UQCC5 UQCR10 UQCR11 UQCRB UQCRC1 UQCRFS1 UQCRH UQCRHL UQCRQ USP15 USP25 USP3 USP34 USP36 USP53 UST UTRN UVRAG VAPA VASH1 VAV3 VCAN VCL VDAC2 VEGFA VIM VMP1 VOPP1 VPS13B VPS13C VSIG4 WARS1 WBP1L WDFY2 WDFY3 WDR26 WDR36 WDR41 WDR91 WLS WNK1 WWC2 WWOX WWP1 XKR6 XPA XRCC4 XYLT1 YBX3 YES1 YIPF4 YTHDC2 ZBTB16 ZBTB20 ZBTB38 ZBTB46 ZBTB7C ZC3H14 ZC3H3 ZCCHC2 ZCCHC24 ZDHHC11B ZDHHC14 ZDHHC20 ZDHHC7 ZEB2 ZFHX3 ZFP36 ZFP36L2 ZHX2 ZMAT1 ZMIZ1 ZMYM2 ZMYND11 ZMYND8 ZNF117 ZNF133 ZNF138 ZNF217 ZNF280D ZNF292 ZNF331 ZNF431 ZNF438 ZNF516 ZNF532 ZNF627 ZNF638 ZNF644 ZNF704 ZNF746 ZNF91 ZNG1E ZNRF2 ZSCAN18 ZSWIM6 ZYX

Column: 41467_2024_53452_MOESM3_ESM.xlsx-Supplementary_Data_10-Supplementary_Data_10_List_of_genes_per_interactome_used_in_protein-protein_interaction_analysis
Genes (20): ARHGAP1 C1QA C1QB C1QC CDC42 CELF1 CSTPP1 DEK ERBB4 GOSR2 HBS1L HTRA1 KDM1B KPNB1 NDUFS3 NUP160 PLEC PRKRA PTPRJ SVIL

Column: 41467_2024_53452_MOESM3_ESM.xlsx-Supplementary_Data_12-Supplementary_Data_12_List_of_genes_per_module_for_each_examined_cell_type_from_brain_tissue_constructed_by_WGCNA
Genes (765): ABCC4 ABCD2 ABHD3 ABI3BP ACACB ACSBG1 ACSS1 ACTN1 ADAM12 ADAMTS17 ADAMTS9 ADAMTSL3 ADCY8 ADGRB1 ADGRB3 ADGRG1 ADGRL3 ADIRF AEBP1 AGT AHCYL1 AKAP13 AKAP6 AKAP7 AKT3 ALPK1 AMER2 ANGPT1 ANKFN1 ANKRD28 ANO6 ANXA1 ANXA2 AP1S2 APLNR APOE APP AQP1 AQP4 ARHGAP10 ARHGAP24 ARHGAP29 ARHGAP42 ARHGAP6 ARHGEF10L ARHGEF3 ARHGEF4 ARMC3 ARRDC4 ASAP2 ASAP3 ASPH ASTN1 ATL2 ATP11A ATP13A4 ATP1A2 ATP1B2 ATP1B3 ATP2B4 ATP2C1 ATP5F1E ATP5ME ATP5MK ATP5PF ATP8A1 ATP9A B3GAT2 B4GAT1 BAALC BAG3 BAIAP3 BANF1 BAZ2B BCAN BCL2 BCL2L14 BCL6 BHLHE40 BICD1 BMPR1B BNC2 BRINP2 BRINP3 BTF3 C10orf90 C19orf53 C1RL C2CD2 C2orf72 C3 C8orf34 CAB39L CABLES1 CACNA1D CACNB2 CACYBP CADM1 CADM2 CADPS CALCRL CALM1 CALN1 CALR CANX CAP2 CARMIL1 CASK CCDC14 CCDC141 CD44 CD63 CD81 CDC42BPA CDH10 CDH20 CELF2 CEP350 CEP85L CERS6 CFAP47 CFAP54 CHD9 CHI3L1 CHKA CHORDC1 CHST11 CHST9 CKB CLASP2 CLIC4 CLIP1 CLU CNKSR2 CNN3 CNTN1 CNTN3 CNTNAP3B COL21A1 COL23A1 COL5A3 COLEC12 COMMD6 COPS9 COX4I1 COX5B COX6B1 COX6C COX7B COX7C COXFA4 CP CPAMD8 CPEB3 CPNE8 CPQ CRISPLD1 CRYAB CST3 CSTB CTNNA2 CTSF CXCL14 CYP4F12 CYP4F3 DAAM2 DAP3 DBI DCLK1 DCLK2 DGKB DGKG DGKZ DIO2 DLC1 DNAH7 DNAJA1 DNAJB1 DNAJB6 DNER DNM3 DOCK4 DPP10 DPYD DPYSL3 DSCAML1 DST DTNA DYNLL1 ECM2 EEF1A1 EEF2K EFNA5 EGF EGFR EGLN3 EHBP1 EIF1 ELL2 ELN ELOVL2 EMP1 ENHO ENO1 ENTPD1 ENTREP1 EPB41L2 EPB41L3 EPHA4 EPHA6 EPHB1 ERBB4 ESRRG ETNPPL ETV6 EVA1C EXPH5 EYA1 F3 FABP7 FAM171B FAM184A FAM20C FARP1 FAU FBN1 FBXO2 FGD4 FGFR2 FLRT2 FOS FREM2 FRMD4A FRMPD2 FRMPD3 FRY FTH1 FTL FUT9 FXR1 FYB2 GABRA2 GABRB1 GABRG1 GADD45A GALNT13 GALNT15 GALNT16 GAN GAPDH GBP1 GBP2 GFAP GFPT2 GFRA1 GINS3 GJA1 GJB6 GLCCI1 GLI3 GLIS3 GLRX GLUL GMPR GNAQ GNG7 GPAM GPC5 GPC6 GPD2 GPHN GPM6A GPR37L1 GPRC5B GPSM2 GRAMD1B GRIA1 GRIA2 GRIA3 GRID1 GRIN2C GRINA GRK3 GRM3 GTF3C6 GUCY1A1 GYG2 HAP1 HDAC7 HEPACAM HEPN1 HES6 HIBCH HIF3A HINT1 HLA-A HMGB1 HOPX HP1BP3 HPSE2 HS3ST5 HS6ST3 HSBP1 HSP90AA1 HSP90AB1 HSPA1A HSPA4L HSPA5 HSPA8 HSPB1 HSPB8 HSPD1 HSPH1 HTRA1 HYDIN ID3 IFI27L2 IFRD1 IGFBP5 IGFBP7 IGSF10 IL1R1 IRAG1 ITGA2 ITGB4 ITM2B ITM2C ITPKB ITPKC ITPR2 ITSN1 JDP2 JHY JUN KAZN KCNIP1 KCNJ10 KCNJ3 KCNN2 KCNQ3 KCTD8 KIAA0319 KIAA1217 KITLG KLF12 KLHL32 KSR2 L3MBTL4 LAMA1 LAMP1 LAPTM4A LDLR LGR4 LIMCH1 LIMK2 LMNTD1 LMO2 LMO3 LPAR4 LPP LRAT LRFN2 LRP1B LRRC3B LRRC4C LRRC7 LSAMP LSM3 LSMEM1 MACF1 MACROD2 MAGI2 MAK MAN1A1 MAN1C1 MAOB MAP1B MAP3K14 MAPK10 MAPK4 MAPRE2 MASP1 MAST4 MATN2 MBNL2 MCC MED12L MEGF10 MEIS2 MERTK MFGE8 MFHAS1 MIB1 MIDN MLC1 MOB1B MRAS MRPL51 MRTFA MRTFB MT1E MT1F MT1G MT1M MT2A MT3 MYO10 MYO5C MYO6 MYRIP NACA NAMPT NAV1 NAV2 NAV3 NCAM1 NCAN NCKAP5 NDRG2 NDUFA1 NDUFA12 NDUFB2 NDUFB3 NDUFB4 NDUFC1 NDUFS5 NEO1 NFASC NFAT5 NFIB NFIL3 NHSL1 NKAIN3 NLGN4X NOD1 NOL4 NPAS2 NPAS3 NQO1 NR3C2 NRCAM NRG3 NRP1 NRXN1 NTNG1 NTRK2 NUPR1 OGFRL1 OLFM2 OLIG1 OOEP OSBPL6 OSGIN2 OSMR OST4 OTUD7A P2RY14 PALLD PAM PAPLN PARD3 PARK7 PBX1 PBXIP1 PCDH7 PCDH9 PDE3B PDE4D PDE7B PDGFRB PDXDC1 PDZRN3 PFDN5 PFKFB2 PFKFB3 PFKP PHACTR3 PHF21B PHLPP1 PHYHIPL PID1 PIK3C2A PIP5K1B PITPNC1 PKNOX2 PLCB1 PLCB4 PLCE1 PLCG1 PLCXD3 PLEC PLEKHA5 PLEKHA6 PLEKHG1 PLK5 PLOD3 PLPP4 PLSCR1 PLXDC2 PNPLA6 POLR2J POMP POU6F2 PPP1R12B PPP1R9A PRDM16 PRDX1 PRDX5 PREX2 PRKCA PRNP PRR16 PRRX1 PRTG PSAP PSD2 PSD3 PSMA1 PTAR1 PTCH1 PTGES3 PTMA PTMS PTN PTPN9 PTPRG RAB11A RAB31 RALGAPA2 RANBP3L RAPGEF3 RASL12 RBMS3 RERG RETREG1 RFTN1 RFTN2 RFX2 RGS20 RGS9 RHOJ RHOQ RHPN1 RIPK2 RNF122 RNF182 RNF19A RNF24 ROBO1 ROBO2 RORA RORB RPL10 RPL11 RPL14 RPL15 RPL19 RPL23 RPL23A RPL24 RPL27 RPL27A RPL28 RPL29 RPL30 RPL32 RPL34 RPL35 RPL35A RPL36 RPL36AL RPL37A RPL38 RPL41 RPL8 RPLP1 RPLP2 RPS11 RPS13 RPS14 RPS15 RPS16 RPS20 RPS23 RPS24 RPS25 RPS27A RPS4X RPS6 RPS6KA2 RPS7 RPS8 RTN1 RYR3 S100A1 S100A10 S100A13 S100A6 S100B S1PR1 SAMD11 SAMD4A SAP18 SARAF SASH1 SCARA3 SCG2 SCG3 SCN1A SDC4 SEC14L1 SEL1L3 SELENOW SEMA6A SERF2 SERPINI2 SESN3 SFMBT2 SFRP2 SFXN5 SGCD SGK1 SH3GL2 SH3RF1 SHOC1 SHROOM3 SIRPA SLC13A5 SLC15A2 SLC16A9 SLC1A2 SLC1A3 SLC22A17 SLC24A3 SLC24A4 SLC25A48 SLC27A1 SLC35D4 SLC35F1 SLC38A1 SLC38A2 SLC39A14 SLC3A2 SLC44A3 SLC4A4 SLC6A1 SLC6A11 SLC7A10 SLC7A11 SLCO1C1 SLCO3A1 SLITRK5 SMAD1 SMAD9 SMARCA2 SMOC1 SMTN SMURF2 SNCG SNED1 SNTB1 SNX3 SOCS3 SOD1 SORBS1 SORCS3 SOX5 SPAG1 SPARC SPDYE2 SPDYE3 SPECC1 SPOCD1 SPON1 SPRED1 SPRED2 SPRED3 SQSTM1 SRGAP3 SRP14 SRPX ST13 ST3GAL1 ST6GAL1 ST6GALNAC3 STAMBPL1 STARD13 STIP1 STK17B STK32A STK40 STOX1 STXBP5 STXBP5L STXBP6 SUGT1 SULF1 SYCP3 SYNE1 SYNPO2 SYTL4 TBC1D4 TCF4 TCF7L2 TENM4 TESC TMA7 TMBIM1 TMBIM6 TMEM108 TMEM132C TMEM184B TMEM47 TMT1A TMTC1 TNC TNIK TNS3 TOMM7 TOX TPCN1 TPD52L1 TPST1 TPT1 TRIL TRIM22 TRIO TRPM3 TRPS1 TSC22D4 TSHR TSHZ2 TTN TUBA1A TUBB2A TUBB2B UBA52 UBB UBC UGCG UNC5C UQCR10 UQCRB UQCRH UQCRQ USH1C VAV3 VCAN VIM WDR17 WDR45 WDR49 WIF1 WNK2 WWTR1 YBX3 ZBTB16 ZBTB20 ZFHX4 ZFP36 ZFP36L1 ZFYVE28 ZHX3 ZNF98 ZSWIM6

Column: 41467_2024_53452_MOESM3_ESM.xlsx-Supplementary_Data_12-Unnamed_2
Genes (461): A2M ABCA1 ABCC3 ABCC4 ABHD3 ACOT11 ACSL1 ACTB ACTG1 ADAM28 ADAMTSL2 ADGRE2 AIF1 AKT3 ALOX15B ANAPC16 ANKRD44 ANKUB1 APBB1IP APOC1 APOE APPL2 ARHGAP12 ARHGAP15 ARHGAP22 ARHGAP24 ARHGAP25 ARID5B ARL15 ASAH1 ATG7 ATM ATP10D ATP2C1 ATP5F1E ATP5MC2 ATP5ME ATP5MK ATP8B1 ATP8B4 B2M BCL6 BCO2 BHLHE41 BIN1 BIN2 BLNK BMP2K BTF3 C11orf65 C12orf42 C12orf75 C19orf53 C1QA C1QB C1QC C1orf56 C3 CACNA1A CADM1 CCDC50 CCND3 CCNH CD163 CD63 CD74 CD86 CD9 CDK14 CEBPD CECR2 CELF2 CEMIP2 CFL1 CHD9 CHORDC1 CHPT1 CHST11 CLEC9A CLIC1 CLK1 COMMD6 COX4I1 COX7C CPED1 CPM CPNE8 CRTC3 CSF1R CSGALNACT1 CST3 CSTB CTTNBP2 CX3CR1 CXCR4 CYFIP1 CYP27A1 CYSLTR1 CYTH1 DBI DDIT4 DENND3 DEPTOR DIAPH2 DIP2A DIP2B DLEU7 DNAJA1 DNAJB1 DNAJB6 DOC2A DOCK1 DOCK10 DOCK4 DOCK8 DPYD DUSP1 DUSP10 EEF1A1 EEF1B2 EEF1D EEF2 EIF1 ELMO1 EMILIN2 EMP2 ENO1 ENO4 EPB41L2 EPB41L3 ERC2 EYA2 FAM110B FAM149A FAM177B FAU FCER1G FER FGD4 FKBP4 FKBP5 FLI1 FMN1 FMNL3 FNDC3A FOS FOSL2 FRMD4A FTH1 FTL FXR1 GAB1 GAPDH GLIPR1 GLUL GNA13 GPNMB GPR34 GPX1 GRB2 GRID2 GTF3A GUCY1A1 HAMP HCST HDAC9 HDGFL3 HERC4 HIF1A HIVEP2 HIVEP3 HLA-B HLA-DPA1 HLA-DPB1 HLA-DRA HLA-DRB1 HNRNPA2B1 HNRNPU HP1BP3 HS3ST4 HSP90AA1 HSP90AB1 HSPB1 HSPH1 IFNGR1 IGSF21 IL13RA1 IL15 IL6ST INPP5D INSYN2B IPCEF1 IQGAP1 IQGAP2 IRAK3 IRS2 ITM2B ITPR2 JAZF1 KANSL1L KBTBD12 KCNAB2 KCNE1 KCNIP1 KCNQ3 KHDRBS3 KLHL24 LDLRAD4 LGALS1 LHFPL2 LIMK2 LITAF LPCAT2 LRCH1 LRMDA LRRK1 LRRK2 LY86 MAF MAML2 MAP3K5 MAP4K4 MBNL1 MBNL2 MCF2L MCF2L2 MCTP1 MED13L MEF2A MEF2C METTL21A MFSD1 MGAT1 MIB1 MICOS10 MITF MMP24 MRPL51 MS4A6A MSN MT2A MYL6 MYO1D MYO1E N4BP2L2 NACA NAMPT NAV3 NCKAP5 NDUFS5 NEK10 NHSL1 NIPBL NLRP1 NPC2 NUPR1 OOEP OPRM1 OST4 OXR1 P2RY12 P2RY13 P3H2 P4HA1 PALD1 PAPOLA PAQR3 PCBP1 PCNX2 PDCD4 PDE3B PDE4B PDE5A PELI1 PELI2 PFDN5 PFKFB3 PFN1 PGK1 PGM5 PKN2 PLAUR PLCL1 PLD1 PLEKHA7 PLXDC2 PLXNC1 PPARD PRDM11 PRKAG2 PRKCA PRKCE PTGES3 PTMA PTPN1 PTPN2 PTPN22 RAB11A RACK1 RALGAPA2 RAP2B RASGEF1C RGS1 RIN2 RNF149 RPL10 RPL10A RPL11 RPL12 RPL13 RPL13A RPL14 RPL15 RPL18 RPL19 RPL22L1 RPL23 RPL23A RPL24 RPL27 RPL27A RPL28 RPL29 RPL30 RPL31 RPL32 RPL34 RPL35 RPL35A RPL36 RPL36AL RPL37 RPL37A RPL38 RPL4 RPL41 RPL5 RPL7A RPL8 RPLP0 RPLP1 RPLP2 RPS11 RPS12 RPS13 RPS14 RPS15 RPS15A RPS16 RPS18 RPS19 RPS2 RPS20 RPS23 RPS24 RPS25 RPS27A RPS28 RPS29 RPS3 RPS4X RPS5 RPS6 RPS6KA5 RPS7 RPS8 RPS9 S100A11 S100A8 S100A9 SARAF SDCBP SERF2 SERP1 SESN1 SESTD1 SFMBT2 SH3BGRL3 SH3BP5 SH3PXD2A SH3RF3 SHOC1 SHTN1 SIPA1L1 SIPA1L2 SLC11A1 SLC15A2 SLC16A3 SLC25A6 SLC2A3 SLC35G2 SLC38A6 SLC4A7 SLC7A5 SMAP2 SNAP23 SNRPD2 SOCS6 SORL1 SPDYE2 SPP1 SRGAP2 SRGAP2B SRGAP2C SRGN SRP14 SRSF7 SSBP2 ST13 ST3GAL6 ST6GAL1 ST6GALNAC3 STAMBPL1 STARD13 SYK SYNDIG1 TANC2 TBC1D14 TBC1D4 TBC1D5 TBC1D8 TENM4 TG TGFBI TGFBR2 THRB TIAM1 TLN2 TLR10 TMA7 TMEM156 TMEM65 TMSB10 TMSB4X TNFRSF1B TNRC6B TOMM7 TPRG1 TPT1 TRIM5 TSHR TUBA1B TXNIP TYMP TYROBP UBA52 UBB UBE2D3 UQCR10 UQCRB UQCRQ UTRN VAMP8 VEGFA VSIR YBX1 ZBTB20 ZFP36 ZNF804A ZNF846 ZNRF2

Column: 41467_2024_53452_MOESM3_ESM.xlsx-Supplementary_Data_16-Unnamed_2
Genes (5): C1QA C1QB C1QC NDUFS3 PLEC
